Paper: PMC8059806 (part 8 of 52)
Gene lists read by software from the paper's tables and supplementary files (Rummagene). Names were converted to human gene symbols, whatever the organism studied; row order is not kept.

Column: pone.0249406.s001.xlsx-199c-Unnamed_2
Genes (1650): ABAT, ABCA10, ABCA9, ABCB6, ABCC5, ABCG1, ABI1, ACADM, ACAP2, ACBD3, ACBD7, ACOT11, ACOT13, ACTB, ACTC1, ACTR2, ACVR2A, ACYP1, ADAM12, ADAM19, ADAM23, ADCYAP1, ADGRB3, ADGRD1, ADGRF5, ADGRL2, ADH4, ADIPOQ, ADK, ADPGK, ADRA1A, ADSS2, AEBP2, AFAP1L1, AFAP1L2, AFDN, AFTPH, AGER, AGGF1, AGO2, AGPAT1, AGPAT5, AHCTF1, AHCYL2, AIFM3, AK3, AKIRIN1, AKIRIN2, AKR1A1, ALDH5A1, ALDH7A1, ALG2, ALG6, ALLC, ALOX5, ALX1, AMACR, AMDHD1, AMN1, ANAPC13, ANGEL2, ANGPT2, ANGPTL1, ANK3, ANKH, ANKIB1, ANKMY2, ANKRD13A, ANKRD13C, ANKRD17, ANKRD27, ANKRD40, ANKRD46, ANKRD6, ANXA5, AP1B1, AP3M1, APBB1IP, APBB2, APC, APOL1, APOL3, APOM, APPL2, AQP3, AQP4, AQP9, ARAP2, ARF6, ARFIP1, ARG1, ARG2, ARHGAP17, ARHGAP18, ARHGAP35, ARHGEF3, ARHGEF4, ARIH1, ARL1, ARL11, ARL6, ARLN, ARMC3, ARMC7, ARMC8, ARMCX3, ARPP19, ARPP21, ARRB1, ARRDC4, ASAP1, ASB15, ASB3, ASB8, ASH1L, ASPH, ASPN, ATF1, ATG12, ATG14, ATG4C, ATP1B3, ATP1B4, ATP2A2, ATP5F1A, ATP5F1E, ATP5PB, ATP6V0A2, ATP6V0D2, ATP6V1A, ATP6V1B2, ATP6V1C2, ATP6V1D, ATXN10, AXIN2, B3GNT2, B3GNT5, BAALC, BAG4, BAG6, BAMBI, BAZ1A, BAZ1B, BAZ2A, BBOX1, BCAT2, BCDIN3D, BCL2L2, BCOR, BDNF, BET1, BHLHE40, BIRC5, BLCAP, BLOC1S5, BLOC1S6, BOD1, BOD1L1, BOLA1, BORCS8, BPNT2, BRF2, BRI3, BRK1, BRMS1L, BTBD6, BTC, BTF3L4, BTG1, BTNL2, C1GALT1, C20orf173, C5AR2, CA5B, CAB39, CACUL1, CADM2, CALB1, CALCOCO2, CALCRL, CALHM4, CAMK1G, CAMK2N1, CAPZA1, CARD6, CARNS1, CARS1, CASP3, CASP9, CAVIN1, CAVIN4, CBR4, CCDC117, CCDC120, CCDC126, CCDC127, CCDC137, CCDC77, CCDC83, CCDC85A, CCDC89, CCDC91, CCL11, CCL22, CCN1, CCN2, CCNE2, CCNG1, CCNL1, CCNT2, CD1A, CD200R1, CD36, CD38, CD3D, CD47, CD55, CD58, CD69, CD83, CD86, CD9, CDC27, CDC42BPG, CDC42SE2, CDCA7L, CDCA8, CDH2, CDK2AP1, CDK5RAP1, CDNF, CDS2, CDYL, CELF3, CENPW, CEP19, CEP192, CEP70, CEP97, CFAP69, CFL2, CFTR, CGGBP1, CGRRF1, CHD2, CHMP3, CHMP4A, CHODL, CHORDC1, CHST14, CHURC1, CIAO1, CILK1, CIPC, CKM, CLDN12, CLDN16, CLDN7, CLDND1, CLEC12A, CLEC2L, CLGN, CLHC1, CLIC2, CLIC3, CLINT1, CLIP1, CLK2, CLYBL, CMC1, CMTM5, CMTM6, CNEP1R1, CNIH4, CNN3, CNNM4, CNOT10, CNOT6L, CNOT7, CNP, CNTN1, CNTN4, COL11A1, COL13A1, COLEC12, COMMD7, COMMD9, COPB1, COPS3, COQ7, COX19, COX8A, CPEB3, CPEB4, CPM, CPNE8, CPSF2, CREBL2, CREG1, CREM, CRISP3, CRISPLD1, CRK, CSE1L, CSNK1G1, CSNK1G3, CSTF1, CSTF2, CSTF2T, CTH, CTSL, CUL3, CUTC, CXADR, CXCL10, CXCL13, CXCL6, CXCR4, CYB5B, CYBB, CYP19A1, CYP1B1, CYP26A1, CYP2C19, CYP2R1, CYP4V2, DAAM1, DAZL, DBN1, DBT, DCK, DCP1A, DCT, DDIT4L, DDX21, DDX4, DDX47, DDX5, DDX52, DDX59, DDX6, DEDD, DEDD2, DEK, DELE1, DENR, DET1, DGKD, DHCR7, DHFR, DHTKD1, DHX15, DHX36, DHX57, DHX9, DIAPH2, DIAPH3, DIMT1, DIRAS2, DKK1, DLD, DLG5, DLX1, DLX3, DMTF1, DNAH11, DNAJA2, DNAJB14, DNAJC16, DNAJC18, DNAJC6, DNAJC9, DOCK8, DOCK9, DPH6, DPP8, DPPA3, DR1, DRAM2, DRC8, DSC1, DSC3, DSCC1, DSG1, DSG3, DSTYK, DTNA, DUS2, DUSP1, DUSP10, DUSP19, DYNC2LI1, DYNLL2, E2F4, E2F6, ECM1, ECT2, EDNRB, EEF1A1, EFCAB14, EFHD1, EFNA1, EFNB1, EGR1, EIF2B5, EIF4E, EIF5, ELAPOR2, ELL, ELMOD1, ELMOD2, ELOVL4, ELOVL5, ELP4, EMC6, ENC1, ENSA, ENY2, EOGT, EP400, EPAS1, EPB41L3, EPB41L4A, EPHA4, EPHA7, EPHX3, EPM2A, ERBIN, ERCC6L2, ERI1, ERRFI1, ESD, ESRP1, ETNPPL, ETV1, ETV5, EXO5, EXOC5, EXT2, EXTL1, EXTL2, EYA3, F13A1, F2R, F3, FABP7, FAM117B, FAM120A, FAM135B, FAM13A, FAM13C, FAM151B, FAM167A, FAM168B, FAM185A, FAM193B, FAM216B, FAM234B, FAM3C, FAM50A, FAN1, FAR1, FASLG, FBN1, FBXL14, FBXL3, FBXL5, FBXO36, FBXO47, FCGR3A, FCRL1, FERMT2, FGD1, FGD5, FGD6, FGF2, FGFBP1, FHIP2A, FHL1, FHOD1, FIBIN, FKBP14, FKBP3, FLT4, FMO2, FMO5, FNBP1L, FOLH1, FOSB, FOXP1, FRMD6, FSTL1, FTMT, FTSJ1, FUBP1, FUBP3, FUCA1, FUT1, FXR1, FZD6, G0S2, G2E3, G3BP2, GAB1, GABRA1, GABRP, GAD1, GAPVD1, GAS2, GASK1B, GATM, GBE1, GCSH, GDA, GDF10, GDI2, GEM, GEMIN7, GGCX, GHITM, GIMAP7, GINS2, GINS3, GINS4, GIPC2, GIT2, GJA5, GJB1, GJC1, GLCE, GLDC, GLMN, GLOD4, GLUD1, GMFB, GNAI3, GNAL, GNMT, GNPDA2, GNPTAB, GNS, GOLGA7, GOLM2, GOLPH3, GOSR2, GPAM, GPATCH1, GPBP1, GPC1, GPC4, GPD2, GPHN, GPI, GPM6B, GPN3, GPR17, GPR173, GPR183, GPR6, GRAP, GRHL1, GRIA2, GRK6, GRK7, GRM3, GRPEL2, GSKIP, GSR, GTF2E1, GTSF1, GUCY1B1, GYG1, H1-0, H1-3, H1-4, H3-3A, H3-5, HACD3, HACD4, HADHB, HAUS2, HAUS4, HAUS5, HBP1, HBS1L, HCFC2, HCLS1, HDDC2, HELLS, HEMK2, HERC2, HERC6, HEXIM1, HHEX, HIF3A, HLCS, HMBOX1, HMGB1, HMGB2, HMGN2, HMGN4, HMGXB4, HNRNPA3, HNRNPL, HNRNPLL, HNRNPUL1, HORMAD1, HS3ST1, HSDL1, HSF2BP, HSPB8, HSPH1, HTATIP2, HTR5A, HTT, HYKK, IARS2, IDH1, IER3IP1, IFNAR1, IFNAR2, IFNGR1, IGF2BP3, IGFBPL1, IKBIP, IKZF2, IKZF5, IL12RB2, IL1RN, IL20RB, IL2RA, IL36RN, ILDR2, ILF2, IMPACT, ING2, INPP5D, INTS4, INTS6, INTS9, IPO11, IPO7, IQCE, IQGAP1, IRAK3, IRAK4, IRF1, ITFG1, ITGA6, ITGB1BP1, ITK, JAM3, JARID2, JDP2, JKAMP, JMJD1C, JPH1, KAT5, KAT7, KBTBD2, KCNA2, KCNA4, KCNJ10, KCNJ2, KCNK17, KCNK2, KCNMB1, KCNMB4, KCTD1, KCTD10, KCTD13, KCTD15, KCTD2, KCTD20, KCTD5, KCTD6, KCTD9, KDM1B, KHDRBS2, KIF22, KIF3C, KIFAP3, KIT, KLF11, KLF5, KLHDC1, KLHL20, KLHL33, KLHL9, KLK10, KLK7, KMT2E, KPNA1, KPNB1, KRCC1, KRI1, KRR1, KRT23, KRT82, L2HGDH, LAMA1, LAMP2, LAMTOR1, LAMTOR3, LAPTM4B, LASP1, LAT2, LCORL, LDAF1, LDHA, LDHB, LEMD3, LEO1, LEP, LGALS3BP, LHX2, LHX3, LHX9, LIMA1, LIN52, LIN7B, LIN7C, LIPA, LIPT1, LITAF, LIX1, LMO1, LMO3, LNP1, LNX1, LPAR3, LPL, LPXN, LRATD2, LRIG2, LRP2BP, LRR1, LRRC39, LRRC58, LRRC71, LRRC8C, LUM, LXN, LY75, LYPD1, LYRM4, LYSMD1, LYSMD3, LYST, LZTS3, M6PR, MACO1, MAFF, MAGEH1, MAGI3, MAL2, MALL, MAN2A1, MAOB, MAP2K1, MAP2K4, MAPK14, MAPK8, MAPKAPK3, MARK1, MARVELD1, MATN2, MBLAC2, MBNL2, MCAM, MCC, MCL1, MDFIC, MDM2, MED13L, MED17, MED26, MED27, MED31, MEF2A, MEF2D, MEIS1, MEST, METTL21A, MFAP3, MFN1, MGST2, MIA3, MICAL2, MID1, MIER1, MIPOL1, MKX, MLPH, MMP16, MOB4, MOCS3, MON1B, MOSPD1, MPDU1, MPHOSPH8, MPP7, MPV17L, MPZL2, MPZL3, MRAS, MRM2, MRO, MRPL14, MRPL15, MRPL44, MRPL51, MRPL53, MRPL57, MRPS21, MRTFB, MSMO1, MSTN, MTARC2, MTBP, MTCH2, MTDH, MTF1, MTFR1L, MTHFD2L, MTMR3, MTMR4, MTRF1L, MUC15, MUS81, MXD1, MXI1, MYADM, MYCBP, MYO19, MYO7A, MYO9B, MYOG, N4BP2L1, NAA20, NAB1, NAB2, NADK, NADSYN1, NANP, NAP1L4, NAP1L5, NAPB, NBEAL1, NCALD, NCEH1, NCK1, NCK2, NCOA4, NCOA7, NDE1, NDFIP2, NDN, NDST1, NDST3, NEDD1, NEDD9, NEK1, NELFCD, NET1, NETO1, NEURL4, NEUROD1, NEUROD6, NFASC, NFKBIZ, NGF, NHEJ1, NHLRC2, NHLRC3, NIFK, NKAPL, NKIRAS1, NLK, NLRP3, NME1, NOL4, NOL6, NONO, NOS3, NPAT, NPHP1, NPY1R, NR2E3, NR2F2, NRAS, NRM, NRN1, NRP1, NRSN1, NRSN2, NRXN2, NSL1, NSMAF, NSUN3, NTF3, NTN4, NTS, NUCKS1, NUDCD1, NUDT13, NUDT4, NUDT7, NUDT9, NUP133, NUP43, NUP58, NXNL2, NXPE4, NXT2, OASL, OAZ2, OLA1, OLFML1, OPALIN, OR12D2, ORMDL3, OSTM1, OSTN, OXCT1, P2RY12, P2RY6, P3H1, PACRGL, PACSIN2, PAIP1, PALM2AKAP2, PAPOLG, PAPSS1, PAPSS2, PAQR8, PAXBP1, PBX3, PCBP4, PCCB, PCDH18, PCDHA13, PCDHB11, PCGF5, PCMTD1, PCMTD2, PDCD6, PDCD7, PDCL, PDCL3, PDE12, PDE1B, PDE4B, PDHA1, PDHB, PDK2, PDK3, PDK4, PDLIM3, PDSS2, PEA15, PEAR1, PELI1, PEX11A, PEX12, PEX13, PEX14, PEX26, PEX7, PFKFB2, PFN2, PGAM1, PGAM5, PGAP3, PGAP4, PGM2, PGM3, PGRMC1, PHACTR4, PHAX, PHETA2, PHF12, PHF2, PHTF1, PI4K2B, PIGM, PIGN, PIGS, PIGY, PIK3IP1, PIMREG, PIP5K1A, PITPNB, PKIA, PKIB, PLA2G12A, PLA2G2F, PLA2G4D, PLA2R1, PLAAT1, PLAAT3, PLCG2, PLCL2, PLEKHA5, PLIN1, PLN, PLP1, PLPP1, PLS3, PLSCR4, PLTP, PLXDC1, PLXDC2, PLXNB2, PNRC1, PNRC2, POGLUT1, POLE3, POLR1D, POLR1H, POLR2K, POLR3E, POLR3GL, POLR3H, PON2, PORCN, POU2AF1, PPARGC1A, PPCS, PPDPF, PPID, PPIE, PPIL4, PPIP5K2, PPM1K, PPP1CB, PPP1CC, PPP1R16B, PPP1R8, PPP2CA, PPP2R3A, PPP2R5E, PPP3CA, PPP4R1, PRDM1, PRDM6, PRDM8, PRELP, PRICKLE1, PRKAA1, PRKAB1, PRKACB, PRKCSH, PRMT2, PRND, PRP4K, PRPF38B, PRPF40A, PRSS35, PRSS53, PRUNE1, PRUNE2, PSAT1, PSMA3, PSMB5, PSME4, PSTPIP2, PTCH1, PTER, PTGDR, PTGER2, PTK2, PTPN9, PTPRC, PTPRK, PTPRZ1, PYGL, QRSL1, RAB15, RAB22A, RAB2A, RAB2B, RAB33B, RAB39B, RAB3C, RAB3GAP2, RAB4A, RAB7A, RAB8B, RABAC1, RABEP1, RABGAP1L, RABGEF1, RABGGTA, RAD1, RAD17, RAD18, RAD23B, RAD51AP1, RAG2, RALGAPA1, RALGAPB, RALY, RAMAC, RAP1B, RAP2B, RAPGEF2, RAPGEF4, RASA1, RASAL3, RASEF, RASGEF1C, RASL11B, RASSF2, RB1, RB1CC1, RBM11, RBM17, RBM46, RBM7, RBPMS2, RCAN3, RCL1, RCOR3, RCSD1, RDH8, RDX, RECQL, RELCH, RER1, RERG, REV1, RFC2, RFWD3, RFX4, RFX7, RGS5, RHBDD2, RHOB, RHOF, RHOH, RHOJ, RHOT1, RHOU, RICTOR, RILPL2, RIMKLB, RIMS2, RIOK3, RIT1, RLIM, RMND1, RNASE4, RNF10, RNF111, RNF115, RNF144B, RNF175, RNF185, RNF19A, RNF20, RNF207, RNF214, RNF4, RNF44, RNF7, RNFT1, RNPS1, RO60, RORB, RPH3AL, RPL15, RPL22L1, RPP25L, RPP38, RPRD1A, RPS18, RPS6KA1, RPS6KA3, RPS6KA6, RPS6KC1, RRAS2, RRN3, RRS1, RSPRY1, RSRC1, RSRC2, RUMY1, RUNDC3B, RWDD3, S1PR3, S1PR5, SACM1L, SALL4, SAP18, SAR1B, SART1, SAYSD1, SBDS, SC5D, SCARB2, SCD, SCG3, SCN2A, SCO1, SCOC, SCRN1, SCRN3, SCYL3, SDC1, SDC4, SDCBP, SDR39U1, SDR42E1, SEC14L1, SEC24A, SEC63, SEH1L, SELE, SELENOT, SEMA6D, SENP6, SENP7, SERPINB2, SERPINB9, SERTAD4, SESN1, SETD6, SETMAR, SEZ6L2, SF3B1, SF3B3, SFRP1, SFT2D1, SFT2D2, SGCB, SGK3, SGO1, SGSH, SH2B3, SH3BP4, SH3GL1, SH3GL2, SHCBP1, SHD, SHMT1, SHOC2, SHTN1, SIGLEC1, SIK3, SIRT1, SIX3, SKAP2, SKP1, SLBP, SLC11A2, SLC12A5, SLC13A4, SLC17A9, SLC18A2, SLC19A3, SLC25A11, SLC25A31, SLC25A34, SLC25A38, SLC25A43, SLC25A44, SLC26A11, SLC26A3, SLC30A5, SLC31A1, SLC31A2, SLC35A1, SLC35A2, SLC35A3, SLC35A5, SLC35E3, SLC35F5, SLC37A2, SLC38A10, SLC38A2, SLC39A14, SLC39A9, SLC40A1, SLC46A3, SLC48A1, SLC49A4, SLC4A7, SLC5A1, SLC5A7, SLC6A1, SLC7A6, SLC9A6, SLMAP, SMAD1, SMAD2, SMAD5, SMARCA2, SMPDL3A, SMYD5, SNAP23, SNAP47, SNAPC1, SNAPC2, SNAPC5, SNF8, SNRPF, SNX10, SNX18, SNX2, SNX22, SNX24, SNX4, SOBP, SOCS4, SOCS5, SORBS1, SORBS2, SOSTDC1, SOX15, SP2, SP3, SPAG11B, SPAST, SPATA6L, SPATS2, SPG11, SPG21, SPMIP8, SPON1, SPPL2A, SPRED1, SPRY1, SPRY2, SPRYD4, SPSB1, SPTLC1, SPTSSA, SRD5A1, SRGN, SRP19, SRP68, SRPRB, SRPX, SRSF1, SRSF10, SRSF2, SRXN1, SS18, SSBP1, SSBP2, ST13, ST3GAL6, ST6GAL2, STAC, STAG2, STAMBPL1, STARD13, STAT3, STK26, STK39, STMN3, STMP1, STON1, STRADB, STX12, STX18, STXBP5L, SUMO2, SUPT7L, SUV39H1, SV2B, SVIL, SVOP, SYNC, SYNDIG1, SYNE1, SYNE2, SYNPR, SYPL1, SYT11, SYT13, SYT4, TAB2, TAF4B, TAF8, TAMALIN, TANK, TAX1BP1, TAX1BP3, TBC1D14, TBC1D4, TBCC, TBL1XR1, TBPL1, TBX19, TBX21, TC2N, TCAF1, TCIRG1, TCN1, TCOF1, TDG, TECTB, TENT4A, TENT5D, TERF2, TESPA1, TEX30, TEX9, TF, TFB2M, TFF2, TGFBR2, TGIF1, THAP10, THAP6, THEM4, THG1L, THPO, THRSP, THSD1, THSD7A, THTPA, TICAM2, TIGAR, TIMCC, TIMM13, TIMM22, TINF2, TJP2, TKTL2, TLCD5, TLR4, TM7SF3, TM9SF3, TMBIM4, TMBIM6, TMCC1, TMCC2, TMCC3, TMED5, TMEFF2, TMEM106B, TMEM107, TMEM117, TMEM119, TMEM130, TMEM144, TMEM14C, TMEM156, TMEM161B, TMEM167A, TMEM167B, TMEM169, TMEM170A, TMEM184B, TMEM192, TMEM215, TMEM218, TMEM230, TMEM231, TMEM237, TMEM35B, TMEM41B, TMEM87A, TMOD1, TMPO, TMTC1, TMX1, TNC, TNFSF18, TNKS2, TNP2, TNPO1, TNS1, TNS4, TOB2, TOMM5, TOP2B, TOR1AIP2, TOX, TOX2, TP53RK, TP63, TPD52, TPM3, TRA2B, TRAPPC1, TRAPPC2, TRIM11, TRIM2, TRIM33, TRIT1, TRMT10A, TRMT10C, TRMT13, TRMT5, TRMT6, TRNT1, TRPA1, TRRAP, TSC22D1, TSC22D2, TSGA10, TSKU, TSPAN12, TSPAN14, TSPAN2, TSPYL4, TTC1, TTC14, TTC3, TTC32, TTC7B, TTLL11, TUBAL3, TUBGCP5, TXLNB, TYMS, TYRO3, U2AF1, UBA2, UBA5, UBA6, UBE2D2, UBE2I, UBE2L3, UBE2N, UBE2V2, UBE2W, UBE3A, UBIAD1, UBL3, UBR3, UBR5, UBR7, UBXN8, UEVLD, UFL1, UGDH, UGT2A3, UIMC1, ULK2, UNC13D, UNC5C, UNG, UQCC1, UQCC4, URB1, URI1, URM1, USP10, USP12, USP21, USP22, USP38, USP39, USP46, USP6NL, USP9Y, UTP20, UTP6, VAPA, VASH2, VAT1, VBP1, VCP, VEZF1, VMA12, VMA21, VMA22, VNN2, VPS26A, VPS26B, VPS29, VPS35, VPS36, VPS37A, VPS45, VPS50, WASF1, WDFY2, WDR75, WEE1, WIF1, WIPF1, WNT16, WNT2, WTAP, WWP1, WWTR1, XBP1, XIRP1, XPA, XPO7, XRN2, YAE1, YARS2, YES1, YIPF5, YIPF6, YIPF7, YLPM1, YRDC, YTHDF3, YWHAB, ZAP70, ZBTB1, ZBTB21, ZBTB43, ZBTB44, ZBTB6, ZC3H10, ZC3H8, ZCCHC17, ZDHHC17, ZDHHC21, ZDHHC4, ZFAND4, ZFR, ZFX, ZFYVE27, ZHX1, ZMAT3, ZMYND8, ZNF148, ZNF177, ZNF226, ZNF286A, ZNF292, ZNF341, ZNF410, ZNF423, ZNF438, ZNF48, ZNF500, ZNF655, ZNF706, ZNF713, ZNF740, ZNF750, ZNF75A, ZNF830, ZPBP2, ZRANB1, ZSCAN12, ZSWIM7, ZYG11B, ZZZ3

Column: pone.0249406.s001.xlsx-371-Unnamed_1
Genes (1236): AARSD1, ABCA13, ABCB8, ABCD3, ABCG4, ABHD11, ABT1, ACAD9, ACBD3, ACLY, ACOT11, ACSM1, ADAM19, ADAM8, ADAMTS2, ADCY6, ADGRD1, ADGRL2, ADGRL4, ADIPOR2, ADORA1, AEBP2, AFAP1L2, AFF1, AFG2B, AGK, AGTPBP1, AHCYL2, AJUBA, AK3, AKAP1, AKAP10, AKAP8, AKIRIN1, ALDH1A2, ALDH3A2, ALDH3B1, ALG12, ALKBH2, ALPK2, AMIGO1, ANAPC15, ANK3, ANKH, ANKRD28, ANKRD52, ANKRD9, ANTXR2, AOAH, AP1G1, AP1G2, AP1M1, AP1S3, AP2A1, AP3D1, AP5Z1, APC, APLNR, APOLD1, APRT, AQP1, ARCN1, ARF1, ARF5, ARHGAP1, ARHGAP30, ARHGAP35, ARHGDIG, ARHGEF2, ARHGEF5, ARID5A, ARIH1, ARPP21, ARSB, ARVCF, ASAP1, ASCC1, ASH1L, ATAD1, ATG14, ATG7, ATIC, ATL3, ATP1A2, ATP2A2, ATP2C2, ATP6V0A2, ATP8B2, ATP8B3, ATXN7L3, AURKB, AVPI1, AXL, B3GAT3, B4GALT1, BAHD1, BANK1, BAZ1B, BAZ2A, BBOF1, BCL7B, BCOR, BEND6, BLCAP, BLOC1S5, BLVRA, BLZF1, BNIPL, BRK1, BTBD6, BTC, BTG2, C17orf67, C1GALT1C1, C1QTNF3, C1QTNF6, CA5B, CA7, CAB39, CACNB3, CALB1, CALCRL, CAMK2D, CAMK2N2, CAMK4, CAMKV, CANX, CAPN11, CAPN3, CAPN5, CAPRIN1, CASC3, CASP3, CASP9, CASQ2, CAST, CAV1, CAVIN1, CBLN2, CBR4, CBX6, CCAR2, CCDC170, CCDC22, CCDC28B, CCDC69, CCDC85C, CCDC92, CCDC97, CCKBR, CCNE2, CCNG2, CCNT2, CCSER1, CCT3, CD2, CD28, CD300LG, CD47, CD52, CD53, CD58, CD8B, CDA, CDC23, CDC25A, CDC25C, CDC42SE1, CDC42SE2, CDC6, CDCA7L, CDCA8, CDK18, CDKN1A, CDKN1B, CDKN2AIP, CDKN2B, CDS2, CEMIP2, CEND1, CEP112, CEP20, CERS3, CERS5, CFAP73, CFAP97, CFTR, CHAD, CHD1, CHD2, CHGA, CHMP3, CHMP5, CHMP7, CHRM4, CHRNA1, CHST10, CHST14, CHST2, CHTF8, CHURC1, CIB1, CIB4, CISH, CITED4, CLDN11, CLDN12, CLDN2, CLHC1, CLINT1, CMPK1, CMTM4, CMTM6, CNN1, CNOT6L, CNOT9, CNTNAP5, CNTROB, COL17A1, COL23A1, COL26A1, COMMD4, COMMD5, COPE, COPS7B, COQ10B, COQ9, CORO1C, CORO6, COX10, COX19, CPEB3, CPLX2, CPLX3, CPNE9, CR2, CRELD1, CRISPLD2, CSDE1, CSE1L, CSF1R, CSN1S1, CSNK1D, CSPG4, CSRNP1, CSTF1, CTDSP2, CTNS, CTSF, CUL9, CUX2, CXADR, CXCL10, CYB561A3, CYB5R5, CYP11A1, CYP19A1, CYP2B6, CYP2U1, D2HGDH, DAPK3, DAZAP2, DBNDD1, DBNL, DCAF11, DCAF15, DCLK1, DCTN4, DDB2, DDN, DDR1, DDX10, DDX19A, DDX6, DEDD2, DEGS2, DENND2C, DGCR6L, DGKB, DHDH, DHX15, DHX57, DIABLO, DKK1, DLX3, DMP1, DMRTA2, DMTF1, DMTN, DNAH17, DNAJC11, DNAJC16, DNAJC27, DNALI1, DOCK8, DOHH, DPH1, DPH2, DPM2, DPT, DPY19L1, DPYS, DPYSL4, DPYSL5, DRC1, DRC4, DRG1, DSCC1, DSG3, DTX1, DUSP3, DYNLT1, E2F6, EDC4, EDN2, EEF1AKMT3, EEIG1, EEIG2, EFNA3, EFNB1, EGR4, EHD4, EIF2S1, EIF3B, EIF4EBP2, EIF4EBP3, EIF4H, ELMOD1, EPAS1, ERLIN2, ERMP1, ERRFI1, ESRP1, ESRP2, EVL, EXOC6, EXTL1, EXTL2, EXTL3, EZH1, F12, F13A1, F2R, F2RL2, FADS2, FAHD1, FAM110A, FAM117B, FAM120B, FAM167A, FAM168B, FAM234B, FAM53C, FAP, FASTKD4, FBH1, FBXL14, FBXL17, FBXL2, FBXL3, FBXL8, FBXO17, FBXW4, FEZ2, FGD1, FGF2, FGFR4, FITM2, FKRP, FMNL3, FN3KRP, FNTB, FOSB, FRMD4A, FRS3, FSCN1, FSTL5, FUCA1, FXYD1, FYB1, G2E3, GAB1, GABBR1, GABPB2, GABRA5, GADD45G, GAK, GAPT, GAS7, GATA5, GCK, GDAP1, GDPD5, GET1, GFAP, GFI1, GFOD2, GGA3, GGCX, GHRHR, GID8, GIGYF1, GINS1, GINS4, GIPC2, GJB3, GJC2, GLTP, GLYR1, GMEB2, GMPR, GNAT1, GNG7, GNS, GOLGA7B, GOSR2, GPA33, GPAM, GPC4, GPNMB, GPR183, GPR6, GPR68, GPS1, GPT, GRB7, GRM7, GSPT1, GTPBP1, GYG1, H1-4, H2AC8, H2BC11, H2BC21, HABP4, HACD3, HAGH, HAUS2, HAUS4, HAVCR2, HDGFL1, HEPHL1, HES2, HES6, HESX1, HIF1AN, HIF3A, HINFP, HLCS, HMGA1, HMGCL, HNF4G, HOGA1, HOXB3, HOXD11, HP1BP3, HPCAL4, HPRT1, HR, HSPA12B, HSPB8, HSPBP1, HTR5A, IER2, IFT27, IFT54, IGDCC3, IGF2, IGF2BP3, IGSF21, IL33, IL34, IL36RN, IL6R, ING2, INKA2, INPPL1, INTS4, INTS7, INVS, IPMK, IPO11, IPO7, IQCE, IRAG1, IRAK1, IRAK2, IRF1, IRX2, IRX6, ISLR, IST1, ITFG2, ITGA3, ITGB7, ITIH5, ITM2C, ITPKA, ITPRID2, ITPRIP, JDP2, JMJD7, JUNB, JUP, KBTBD12, KBTBD2, KCNAB1, KCNJ10, KCNJ12, KCNK2, KCNMB1, KCTD17, KCTD18, KCTD7, KHDC4, KIF3B, KIF3C, KIF5C, KIT, KLC2, KLF15, KLHDC1, KLHDC8B, KLHL17, KLHL29, KLHL33, KNOP1, KRT80, KRT82, LAD1, LAMP1, LAMP2, LAMTOR5, LAT, LBH, LBP, LDHA, LDLR, LEP, LGSN, LHFPL4, LHPP, LIF, LIMK1, LIMK2, LIN52, LIN7C, LIX1L, LMAN2L, LMO4, LRATD2, LRP11, LRRC10, LRRC71, LRRC73, LRRN4CL, LSP1, LSS, LY6G5B, LY6H, LYL1, LYPD1, LZTS3, M6PR, MAB21L4, MAFG, MAGEH1, MAL2, MAN2A2, MAPK13, MAPK8, MAPK8IP1, MAPK8IP3, MAPRE3, MARCHF8, MARK1, MARK2, MARVELD1, MAT1A, MAT2A, MAT2B, MBLAC2, MC2R, MC4R, MCAM, MCC, MCRIP1, MEF2A, MEGF10, MEST, MFAP1, MFAP3, MGRN1, MIA3, MIEN1, MIER2, MIGA2, MINDY4, MLPH, MLX, MLYCD, MMD, MMP25, MOB1A, MOB3A, MOB3C, MOB4, MOCS1, MPZ, MRAS, MRPL14, MRPL15, MRPL34, MRPL4, MRPL51, MRPL52, MRPL53, MRPL54, MRPS18A, MRPS21, MRPS5, MRRF, MRS2, MRTO4, MSL1, MSN, MT3, MTCH1, MTDH, MTHFS, MTMR4, MTUS2, MUC15, MUL1, MXI1, MYADML2, MYBPC1, MYH2, MYLIP, MYO1B, MYO1D, MYO9B, MYOM2, MYOZ3, NAA25, NAA50, NAB2, NAT14, NAT9, NBL1, NCAN, NCDN, NCEH1, NCKIPSD, NCOA1, NDE1, NDRG4, NDST1, NDUFAF3, NDUFS6, NECAB3, NEIL2, NEK6, NFAM1, NFIA, NFKB1, NHEJ1, NHERF4, NIT2, NLRX1, NMD3, NOD2, NOL6, NOXA1, NPEPL1, NR2F2, NR4A3, NR5A1, NRSN1, NRSN2, NSL1, NUDCD3, NUDT12, NUDT16, NUDT16L1, NUDT8, NUMA1, NUP58, OCRL, OGDH, OGFR, OSR1, OTUB2, PACS1, PACSIN1, PAFAH1B2, PAFAH2, PAG1, PALB2, PANX2, PAQR3, PARP16, PCBD1, PCDH18, PCM1, PCMTD2, PDCD7, PDE4DIP, PDE6D, PDE8B, PDGFB, PDGFRB, PDK4, PDRG1, PDXDC1, PDXP, PEAR1, PELO, PFKFB3, PFN2, PGAP3, PGAP4, PGK1, PGS1, PHF1, PHF2, PHF8, PHPT1, PHYHIP, PI15, PI16, PID1, PIEZO2, PIGR, PIK3IP1, PILRA, PIM3, PIMREG, PIP5K1C, PISD, PITPNB, PITX2, PKLR, PKM, PKN3, PLA2G15, PLA2G3, PLA2G4B, PLA2G4F, PLA2G6, PLAAT1, PLBD1, PLCB3, PLCG1, PLEKHB2, PLEKHF2, PLEKHG5, PLP1, PLSCR3, PMPCA, PNKD, PNMA8A, PNOC, PNRC2, POC1B, POLDIP3, POLK, POLR1G, POLR2E, PON3, PPARA, PPCS, PPIC, PPIL1, PPIL4, PPP1R16B, PPP1R1B, PPP1R37, PPP2R2A, PPP4C, PREB, PRELID1, PRELID2, PRIMA1, PRKAB1, PRKACB, PRKAG3, PRKCB, PRND, PRPF18, PRPF38A, PRR15L, PRR3, PRRG2, PRUNE1, PSAPL1, PSORS1C2, PTAFR, PTBP1, PTCD3, PTCH1, PTGER2, PTGFRN, PTK7, PTP4A2, PTPN11, PTPN18, PTPN7, PTPRD, PTPRU, PTTG1IP, PXMP4, PYCR3, QKI, R3HDM2, RAB15, RAB29, RAB30, RAB31, RAB37, RAB3C, RAB3IL1, RAB5B, RAB7B, RAB8B, RABEP1, RABGAP1, RABGAP1L, RABL2B, RAC1, RAD21, RAD51D, RAD54L, RAD9A, RALGAPB, RANBP10, RANBP3, RANGAP1, RAP1GAP, RAPGEF2, RAPGEFL1, RARG, RASA3, RASAL3, RASGEF1A, RASSF1, RAX2, RB1, RBFA, RBL2, RCBTB2, RCC1L, REEP1, REEP2, REEP3, RELCH, RERG, RETREG2, RFC5, RFWD3, RFX2, RFX4, RGP1, RGS19, RHBG, RHOBTB1, RHOF, RHOJ, RICTOR, RIN1, RIPOR1, RMND1, RNASET2, RND1, RND3, RNF121, RNF145, RNF175, RNF20, RNF207, RNF216, RNF34, RNF4, RNF44, RNF8, ROR2, RPL21, RPRM, RPS6KA5, RRM2, RRN3, RRP12, RSAD2, RSL24D1, RTKN, RTN4, S1PR1, S1PR3, SAAL1, SALL2, SAMD12, SAP130, SARM1, SASH3, SATB1, SCAMP5, SCAND1, SCARA5, SCARB2, SCYL3, SDC1, SDC3, SDF4, SEC14L2, SEC16B, SEC23A, SEC24A, SEC24B, SEC31B, SELE, SELENON, SELENOT, SEMA4D, SEMA4G, SEMA7A, SERINC2, SERPINA10, SETMAR, SF3B3, SF3B5, SFRP5, SFTPA1, SFTPB, SGCB, SGK3, SGPL1, SGPP1, SGTA, SH3BGRL3, SH3BP4, SH3GL1, SH3RF1, SHISA2, SHLD2, SHOC2, SIDT2, SIK2, SIRAL2, SIRPB1, SIRT7, SLA, SLC10A3, SLC11A2, SLC13A2, SLC14A1, SLC16A3, SLC17A9, SLC22A5, SLC22A7, SLC25A34, SLC25A38, SLC25A44, SLC27A4, SLC2A2, SLC2A5, SLC31A2, SLC35A3, SLC37A1, SLC37A4, SLC38A12, SLC38A2, SLC38A3, SLC46A1, SLC46A2, SLC46A3, SLC4A1, SLC4A11, SLC52A1, SLC6A15, SLC7A14, SLC7A6, SMAD1, SMAP2, SMARCA2, SMG8, SMO, SMPD1, SMPD3, SMYD1, SNAI1, SND1, SNX12, SNX24, SOBP, SOD1, SOX13, SP1, SP140L, SP7, SPART, SPAST, SPATA18, SPATA2, SPEF1, SPOCK2, SPRY1, SPRY2, SPSB2, SPSB4, SPTBN4, SPTLC1, SRD5A1, SRF, SRPX, SRSF6, SS18, SSH3, ST3GAL6, ST6GAL2, ST7, ST8SIA6, STARD7, STARD9, STAT3, STIM1, STK11IP, STK38L, STON1, STRAP, STRBP, STX18, STXBP1, SUV39H1, SV2B, SYCE1, SYNE1, SYNGR2, SYNRG, SYS1, SYT11, SYT13, TADA1, TAF1C, TAMALIN, TAX1BP3, TBC1D20, TBC1D22B, TBC1D8, TCEAL1, TCHP, TCP11L2, TEAD2, TEC, TELO2, TEX261, TFDP1, TGFBR2, TGFBRAP1, TGM2, TGM3, THAP11, THAP2, THAP5, THBS1, THBS3, THEM6, THG1L, TIAM1, TIMM22, TIMM23, TIMM44, TIPE1, TK1, TLE3, TLK2, TM9SF3, TMCC2, TMCC3, TMED1, TMEM101, TMEM106C, TMEM115, TMEM131L, TMEM134, TMEM140, TMEM143, TMEM144, TMEM156, TMEM161A, TMEM167B, TMEM182, TMEM184A, TMEM184B, TMEM204, TMEM234, TMEM250, TMEM87A, TMPRSS15, TMSB10, TMX3, TMX4, TNFRSF11A, TNFSF8, TNFSF9, TNK1, TNS1, TNS4, TOLLIP, TOM1, TOMM34, TP63, TPI1, TPM2, TPRKB, TRABD, TRAF1, TRAPPC2L, TRIM11, TRIM2, TRIM32, TRIM46, TRIM55, TRIM9, TRNT1, TSKU, TSNAX, TSPAN13, TSPAN33, TSPO, TTC19, TTC22, TTC5, TTI1, TTK, TTLL1, TTLL11, TTLL3, TUBAL3, TULP3, TULP4, TXNL4B, TYK2, UBA2, UBA5, UBE2C, UBE2D4, UBE2G1, UBE2S, UBE2Z, UBE3C, UBL4B, UBR5, UBR7, UBTD1, UCK2, UGT2A3, UGT3A1, UGT8, ULK3, UNC13D, UNC5A, UPF3A, UPP2, URGCP, URI1, URM1, USF2, USP10, USP33, USP4, UTP11, VAC14, VAMP1, VAMP3, VCAM1, VCL, VDAC1, VEZF1, VILL, VIPR1, VIPR2, VMA21, VMAC, VNN1, VPS26A, VPS26B, VPS41, VTI1B, VWA1, WASF2, WBP11, WBP2NL, WDR91, WFDC3, WHAMM, WSB2, XPNPEP3, YES1, YRDC, YWHAB, ZAR1, ZBTB21, ZBTB7B, ZCCHC24, ZCCHC3, ZCCHC9, ZDHHC21, ZFAND3, ZFAND5, ZFP3, ZFYVE27, ZMYM3, ZNF148, ZNF180, ZNF19, ZNF34, ZNF341, ZNF384, ZNF385A, ZNF420, ZNF451, ZNF500, ZNF502, ZNF513, ZNF526, ZNF541, ZNF677, ZNF706, ZNF75A, ZNF771, ZNF784, ZNF821, ZNHIT3, ZSCAN12, ZSCAN31, ZSWIM1
